Gene lists read by software from the paper's tables and supplementary files (Rummagene). Names were converted to human gene symbols, whatever the organism studied; row order is not kept.

Genes (5): CD44 EGFR ERBB2 LDLR SPARC
Column: Table3.docx-0-Target

Paper: PMC12575145
